Paper: PMC10173369
Gene lists read by software from the paper's tables and supplementary files (Rummagene). Names were converted to human gene symbols, whatever the organism studied; row order is not kept.

Column: cureus-0015-00000037428.nxml--Penetrance_Level
Caption: Among 22**3**  Distribution of PGV cases by penetrance statusLegend: PGV, pathogenic germline variantBRCA13 (11.1%)1 (3.7%)ATM2 (7.4%)MUTYHRECQL4
Genes (12): BRCA2 BRIP1 CDKN1B CDKN2A CHEK2 HOXB13 MEN1 MITF PALB2 RAD51C SDHA TP53
